Paper: PMC6259625
Gene lists read by software from the paper's tables and supplementary files (Rummagene). Names were converted to human gene symbols, whatever the organism studied; row order is not kept.

Column: mmc1.docx-1-Analyte
Caption: Supplementary Table 1S Taqman assay identifiers see https://www.thermofisher.com for further details. Table 2S Concentrations of selected metabolites in CM of hDPCs. hDPCs were grown for 7 days under basal or osteogenic conditions and CM subsequently collected over a 24 h time period. Data are expressed as pM and represent mean ± SD (n = 3)
Genes (5): IGF2, IGFBP4, IGFBP5, PAPPA, STC2
